Source: Rummagene, which extracts columns of genes from supplementary tables. Genes are given as human symbols even where the study used another organism, and not in the table's order.

Genes (5): TP53, KIT, NRAS, ERBB2, BRAF
Column: oncotarget-09-32173.nxml--Unnamed_0
Caption: of the 15 most frequently mutated genes in solid tumors was screened in all **2**  Distribution of 21 metastatic and not-metastatic thin melanoma cases according to all gene mutations and specific mutated genesMutatedAll mutationsBRAFNRASTP53KITERBB2

Paper: PMC6114949
